Paper: PMC12373185
Gene lists read by software from the paper's tables and supplementary files (Rummagene). Names were converted to human gene symbols, whatever the organism studied; row order is not kept.

Column: pone.0330621.s001.docx-0-Gene
Genes (6): GAPDH, MMP12, MMP9, MUC5AC, MUC5B, TLR4
